Paper: PMC8260346
Gene lists read by software from the paper's tables and supplementary files (Rummagene). Names were converted to human gene symbols, whatever the organism studied; row order is not kept.

Column: 10875_2021_1061_MOESM1_ESM.docx-0-Abbreviation
Caption: have the highest interaction scores with C3a, C5a, factor P, IL-8, and RANTES (Supplemental Fig.**4**)  Supplementary file1 (DOCX 56 KB)
Genes (19): C6, CCR1, CCR3, CCR5, CD46, CD55, CFB, CFD, CFH, CFHR1, CFI, CR1, CR2, CXCL10, CXCL9, CXCR1, IL10, IL1B, IL4

Column: 10875_2021_1061_MOESM1_ESM.docx-2-Abbreviation
Caption: have the highest interaction scores with C3a, C5a, factor P, IL-8, and RANTES (Supplemental Fig.**4**)  Supplementary file1 (DOCX 56 KB)
Genes (6): C3, C5, CCL5, CR1, CXCL8, IL10

Column: 10875_2021_1061_MOESM1_ESM.docx-3-Abbreviation
Caption: have the highest interaction scores with C3a, C5a, factor P, IL-8, and RANTES (Supplemental Fig.**4**)  Supplementary file1 (DOCX 56 KB)
Genes (6): C3, C5, CXCL8, CXCR1, IL10, IL4
